Paper: PMC12848901
Gene lists read by software from the paper's tables and supplementary files (Rummagene). Names were converted to human gene symbols, whatever the organism studied; row order is not kept.

Column: CAM4-15-e71535-s001.docx-0-Table_S1_Primary_antibodies_for_multiplex_immunohistochemistry; CAM4-15-e71535-s001.docx-1-Table_S2_Primary_antibody_and_Opal_fluorophore_pairs_for_multi-cycle_staining_1
Genes (5): CD4, KRT19, MAP1LC3B, PAK4, CD8A
